Paper: PMC7171989
Gene lists read by software from the paper's tables and supplementary files (Rummagene). Names were converted to human gene symbols, whatever the organism studied; row order is not kept.

Column: Supplemental_Table_S2.doc-0-Gene_Symbol
Caption: Supplemental_Table_S2 - Plasma Proteins as Biomarkers of Mortality After Total Body Irradiation in Mice  Click here for additional data file
Genes (11): TIMP1, LIF, FSTL1, FGFR3, TNFSF10, CXCL10, THBS1, CTF1, CTLA4, PLAU, SLPI

Column: Supplemental_Table_S1.doc-0-Gene_Symbol
Caption: Supplemental_Table_S1 - Plasma Proteins as Biomarkers of Mortality After Total Body Irradiation in Mice  Click here for additional data file
Genes (12): PPBP, CCL4, SLPI, RETN, EDAR, IL6, CXCL16, BTC, LTBR, DPP4, GZMB, LGALS3

Column: Supplemental_Table_S4.doc-0-Gene_Symbol
Caption: Supplemental_Table_S4 - Plasma Proteins as Biomarkers of Mortality After Total Body Irradiation in Mice  Click here for additional data file
Genes (13): FSTL1, PLAU, FLT3LG, LRP6, IGF1, IGFBP5, GFRA4, PF4, IL6, IL22, TNFSF10, RETN, TIMP1
